Paper: PMC12598031
Gene lists read by software from the paper's tables and supplementary files (Rummagene). Names were converted to human gene symbols, whatever the organism studied; row order is not kept.

Column: Table1.docx-0-Supplemental_Table_1_Intersecting_targets_between_CYWD_and_depression
Genes (19): CASP3, CHRM2, CREB1, CRP, GRIA2, GSK3B, HTR2A, HTR2C, HTR3A, IFNG, IL10, IL1B, MMP9, OPRM1, SIRT1, SLC6A2, SLC6A3, SLC6A4, TNF

Column: Table1.docx-0-Supplemental_Table_1_Intersecting_targets_between_CYWD_and_depression_1
Genes (19): ADIPOQ, AKT1, APP, AR, CHRNA7, COL1A1, CYP1A2, CYP3A4, DRD1, FOS, GABRA1, IL2, IL4, MT-ND1, NR3C2, PRKACA, PTEN, TP53, VEGFA

Column: Table1.docx-0-Supplemental_Table_1_Intersecting_targets_between_CYWD_and_depression_2
Genes (19): ABCC9, ADH1B, ADH1C, ADRA2A, BCL2, CAT, DPP4, ESR2, GABRA2, GABRA3, GABRA5, GSR, IL1A, NOS2, NOS3, PPARG, PTGS2, PTPN22, RAF1

Column: Table1.docx-0-Supplemental_Table_1_Intersecting_targets_between_CYWD_and_depression_3
Genes (19): ACHE, ADCY2, APOB, APOD, CDKN1C, CYP19A1, EGF, HMGCR, HMOX1, IGF2, INSR, MMP1, MPO, OPRD1, POR, RUNX2, SERPINE1, TGFB1, VCAM1

Column: Table1.docx-0-Supplemental_Table_1_Intersecting_targets_between_CYWD_and_depression_4
Genes (18): ADRA1A, ADRA2C, ADRB1, CD40LG, CHEK2, CHRM1, CHRNA2, CTSD, CYP1B1, DIO1, ERBB2, F3, HSPA9, MAPK14, PON2, SELE, SLC2A2, SPP1

Column: Table1.docx-0-Supplemental_Table_1_Intersecting_targets_between_CYWD_and_depression_5
Genes (18): BAX, CASP9, CXCL10, ERBB3, GABRA6, MAP3K7, MMP2, MTTP, NFE2L2, PDE10A, PIK3CG, PLAT, PPARA, RASA1, SCN5A, TYR, VEGFC, XDH

Column: Table1.docx-0-Supplemental_Table_1_Intersecting_targets_between_CYWD_and_depression_6
Genes (17): ABAT, ALOX5, CASP8, CHUK, COL3A1, CX3CR1, DDB1, HSPB1, LTA4H, NFKBIA, NR1I2, PNP, PPP3CA, PRKCB, PTGS1, THBD, TIMP1

Column: Table1.docx-0-Supplemental_Table_1_Intersecting_targets_between_CYWD_and_depression_7
Genes (18): ADRA1B, AHR, B3GAT1, CCNA2, CD163, CDC42, CHRM3, CHRM5, CXCL13, FGFR4, HGF, IGFBP6, MDM2, MYC, NFATC2, NOX4, RXRA, TOP1
